Paper: PMC9822106 (part 57 of 178)
Source: Rummagene, which extracts columns of genes from supplementary tables. Genes are given as human symbols even where the study used another organism, and not in the table's order.

Column: pcbi.1010761.s009.xlsx-Epi_GEMs-V87
Genes (44): AGAP2, CALML5, TACSTD2, HYCC1, TRIP12, IER2, SH3YL1, RND3, DKK1, CHI3L2, H1-2, SLC18B1, SOSTDC1, LAMP3, KRT15, HSPB1, GADD45B, S100Z, LAMC2, MSLN, RGS4, S100A2, DUSP23, LRP1, THBS2, ANKRD36C, CCNB1, GNG8, RNF113A, LTA4H, SGK1, EED, SERPINA1, PGLYRP2, TMEM60, DUSP4, GCNT1, NPW, JAM2, AOC1, MATN3, LSR, IKZF3, ECM1

Column: pcbi.1010761.s009.xlsx-Epi_GEMs-V88
Genes (43): NUP107, SERTAD2, PNP, CCL2, IRS2, CEBPB, GCLM, HPS3, RBM15, ZNF44, UPK1B, TMEM140, CATSPER1, KRT18, TOB1, CD28, CYSRT1, DSP, OGFRL1, CLEC4C, RAB3D, GRAP2, SH2D3A, TUBA1C, FBXO32, MXD1, NINJ2, CD74, RSAD2, LAPTM4A, ABCD2, IGFBP6, GM2A, CTSD, CD55, RETREG1, RCAN2, S100A14, AURKB, CD93, MT1E, OTUD7A, TMEM200A

Column: pcbi.1010761.s009.xlsx-Epi_GEMs-V89
Genes (45): SST, SNRNP48, GPR55, C12orf75, CLDN14, SIRPB2, COL5A1, CTTN, NCOR2, CXCL16, EPS8L1, ENHO, SMPDL3A, OLFM2, EFHC1, STAC3, ETV2, C6orf132, MEGF9, PCLAF, LGALS1, S100A9, PLXNA3, RBP1, RAB11FIP1, HERC6, DHRS9, CORO1C, TMC5, ADAMTS1, FCAR, LAMP3, CDC42EP4, WNT2, H4C3, CLK4, ABCA1, PYGL, ALG6, JUNB, MS4A6A, IL10, RNF130, S100A11, MMP10

Column: pcbi.1010761.s009.xlsx-Epi_GEMs-V90
Genes (44): ASF1A, DHX38, NUSAP1, KCNJ8, GZMA, TNFRSF12A, FBLN7, SCRN2, PGGHG, HSPA2, CD24, SLC12A6, CEACAM6, PITX1, CCPG1, STMN1, RIC3, TNFAIP2, HTRA3, KLK11, MMP7, LAMA3, TLR4, ANKRD36C, MYEF2, RPL7, PPM1K, RAB33A, LY6K, PSAP, NTHL1, CALML5, C15orf40, GSTP1, EGR1, RIN3, CD55, YBX3, TNNT1, NFX1, SPINT2, TNC, HELQ, ALOX5AP

Column: pcbi.1010761.s009.xlsx-Epi_GEMs-V91
Genes (45): PLEKHB1, GPR18, SULT2B1, TNFSF14, RBM47, HSPB1, IL11, KRT16, APOBEC3G, PLBD1, KIAA1958, PCLAF, COL10A1, CDH11, JOSD1, KCNA3, DKK3, PCOLCE, AHR, HELLS, NSG1, MX1, NMT2, CCSAP, RBP1, CD9, CR1, PFN2, SERINC2, ELP2, KLF4, EFNA1, EOMES, DHRS9, KIF22, PMCH, C1QC, TXNIP, MXD1, BCL2, ENPP2, TNC, LGALS3, KRT13, OGFRL1

Column: pcbi.1010761.s009.xlsx-Epi_GEMs-V92
Genes (43): TLE1, HSPA1A, LYAR, CHRNA1, PRSS22, TIPARP, CRIP2, PERP, USP18, SNTB2, LOXL2, RPL7, PLAC8, SERPING1, TXNIP, WARS1, ALDH3A1, RLN2, KRT86, RAB9A, FAM193A, HBEGF, EOMES, FAM43A, CD27, TRIB2, CST3, ADH7, EGLN3, PHLDA2, BICC1, CDKN2A, ZNF540, TPM1, NGDN, PUM1, EPS8L1, CC2D1A, NECTIN2, MORN3, SOD3, UTS2, LGALS1

Column: pcbi.1010761.s009.xlsx-Epi_GEMs-V93
Genes (47): RND3, PLK1, TNFSF10, SLC26A11, JAG1, MGST2, ARL8B, LGALS7B, MMP3, LGMN, RLN2, LMOD3, KIR3DL1, GPR68, TXNIP, SLC2A1, LMCD1, SERPINB5, SMARCA2, IGFBP2, SHISAL2A, TYK2, HSP90AA1, CD3G, SPRR2A, BLOC1S6, GRAP2, RHEX, ZFP82, WNT5A, FDCSP, GIMAP5, IFI44, C1S, FBN2, SIRPB2, KRT18, COQ7, DST, CLEC2D, TPRG1, TLR4, TSPAN13, RAB11FIP1, PHLDA1, ANXA3, MARCKSL1

Column: pcbi.1010761.s009.xlsx-Epi_GEMs-V94
Genes (43): GZMA, APCDD1, ARHGAP18, C12orf60, LAMB3, LYPLAL1, OVOL1, PRDX1, CAVIN1, TMPRSS11E, CLEC4G, SPHK1, CCL2, HSD11B1, CRIP2, CDC14A, DCP2, CKB, HERC5, VPREB3, KIR2DL4, A2M, SPRR3, DSP, PTTG1, SMIM14, CCR4, MAL2, KLHL36, FGF4, HERC6, RPS3A, PCLAF, CHI3L2, APPL1, KRT15, PPM1N, SHTN1, ALDH1A3, FAM184A, TUBB2A, STRN, KRT78

Column: pcbi.1010761.s009.xlsx-Epi_GEMs-V95
Genes (47): ARHGAP19, SPRR2F, ITGA2, CES1, LRRC26, NLRC3, MATN2, TMEM86B, EMB, KLRC1, PLAC8, IFIT2, MCTP1, GOLGA4, C19orf33, ZNF829, WDR54, IGSF22, FTH1, IFI27, XPO1, LAMP5, PMAIP1, CST3, FGR, TYMP, TFDP2, IER2, FBXO32, SNCG, PDZD4, HTRA1, SDR16C5, SEMA7A, CSRP2, KRT6B, PACSIN1, TESPA1, GGA2, GIMAP8, GLUL, ZC3H12D, KLK10, ANGPTL2, HDC, RNF130, KLHL24

Column: pcbi.1010761.s009.xlsx-Epi_GEMs-V96
Genes (44): RRAS2, GNAO1, MDK, TRAT1, PPP1R14B, LRP1, TMEM116, PRSS57, PLAU, SRD5A3, IL36RN, KCNA3, NUMA1, CLCA2, TM4SF1, EDRF1, OAS1, FAM25A, MYC, MFSD11, ITGB8, NCR3, HEPHL1, MT2A, CD200R1, CALD1, TNFSF14, CSTA, SRGAP3, S100A6, ZNF564, SELENOM, SGMS2, ARL4A, EMP1, CD27, AQP1, NCOA7, IL11, NEDD9, RNF157, PTN, CFB, AZGP1

Column: pcbi.1010761.s009.xlsx-Epi_GEMs-V97
Genes (43): APOBEC3H, CSRP2, JUP, RHOV, RPS3A, POC5, KRT8, TPSB2, RASSF4, MXRA8, TF, PDPK1, JUNB, SDCBP2, GZMB, CCDC30, TMPRSS11A, CCL20, RCAN2, ZNF831, TP53INP2, JAG1, TNFAIP2, MFAP2, LYPLAL1, NDRG2, BPIFB1, USP25, MCEMP1, SLC6A14, KRT5, CXorf65, MCOLN2, ALDH2, NREP, CCNG2, SERPINE1, S100A9, MCM3, PSAP, GJB6, CXCR5, HS3ST3B1

Column: pcbi.1010761.s009.xlsx-Epi_GEMs-V98
Genes (43): S100A9, TREM2, XPO1, LMCD1, BICC1, KRT14, PKN2, SMCR8, APBA2, PDLIM4, RGS13, AGR3, CCN1, XPO4, ALDH1A3, GPX1, PMEPA1, S100A16, CLEC4G, PMAIP1, KRT7, ZDHHC20, STAB1, CD74, RIC3, SYTL3, IRF4, KLK10, AGAP2, CXCL8, CENPW, CLDN7, AKR1C3, NDRG1, MAL2, SPINK6, CTSL, GCHFR, CAV2, CPA3, SNCA, LOXL2, CD7

Column: pcbi.1010761.s009.xlsx-Epi_GEMs-V99
Genes (43): CCR7, PARP15, CD40LG, CSF1, SERPINA1, PHLDA1, WNT2, TOB1, CSTB, MASP1, FBXO32, GLCCI1, SBNO1, ERAP1, CEBPA, MYC, CCND2, HMOX1, TSC22D1, MALL, CA9, DENND2D, PRRC2B, MMP13, ATAD2, NPW, UBE3D, NPPC, SPINT1, SMOC2, TSPYL2, MXD1, NUMA1, PLIN2, RNASE1, SH2D3C, ZFAT, MSRB1, TUBB6, RHOV, C6orf132, TSC2, KIAA2013

Column: pcbi.1010761.s009.xlsx-Epi_GEMs-V100
Genes (47): JUP, TXN, TCEAL9, UBASH3A, TNNC1, FAM43A, SDC4, CCL22, CCDC170, ZBTB26, ZNF287, ITM2C, CAV1, PAGE2, VPS37B, LY6K, TIMP3, IER3, COCH, H1-0, CATSPER1, FILIP1L, CXADR, TRMT10C, GPRC5A, PRF1, KDM3A, B3GAT1, TNFRSF9, GBP1, DKK3, XCL2, WDR48, P2RY10, HAL, LAMA3, BASP1, MEF2A, OAS1, NAMPT, CDK19, KIF5C, S100A9, DSC2, NUPR1, C12orf75, DHRS1

Column: pcbi.1010761.s009.xlsx-Epi_GEMs-V101
Genes (45): CCND2, CLDN7, AMIGO2, SMIM22, SLPI, RPL3, ERRFI1, JUP, S100A2, HCAR2, H2BC5, ACTL8, CD9, KRT15, SLC12A6, RPTOR, CD40, PTPRS, DDIT3, SNAPC1, HEPHL1, CD79A, LRRK2, ANXA1, SLFN12L, GZMA, IFI44L, C1orf56, COL17A1, CREB1, HSPA1A, S100A8, GIMAP5, SNAI2, KIF3A, TXN, CTCF, ISG15, RHOB, CXADR, SDC2, FABP5, APOBEC3D, PCSK1N, RIC3

Column: pcbi.1010761.s009.xlsx-Epi_GEMs-V102
Genes (44): HSPA1A, CMPK2, TMEM80, LLGL2, MMP1, PYGL, LAMA3, SP140, MSMB, NGDN, GCNT4, LGALS3, FBXO21, PPP1R16B, MARCKS, CSF1, LY6K, SELENOM, BNIP3L, MAP1A, CD1E, TACSTD2, AMIGO2, TUBB, CD93, BTG1, MPZL2, OAS1, CDCA7, PRF1, GPR15LG, AKAP11, NLRP12, TINAGL1, HSPA1B, JSRP1, KCNN4, SERPINB2, LRRC17, PRKCH, ITGAM, SH2D2A, CHI3L2, PLA2G7

Column: pcbi.1010761.s009.xlsx-Epi_GEMs-V103
Genes (42): DDX3Y, S100A2, LAX1, MYBL1, CD248, S100A14, SCN9A, PYGL, RPL3, RPL23A, U2AF1, SRD5A3, PTGES, CLCA2, C19orf33, IL13RA2, SFN, ZNF638, APOA1, SDCBP2, GRK3, DPT, MYCL, TAGLN, CFD, OXNAD1, RESF1, RPS27, KRT19, ECM1, CEP192, ZNF382, LGALS1, PI3, HSPA1B, ODAPH, MLC1, PTCRA, GNAQ, S100A13, IST1, KIAA0040

Column: pcbi.1010761.s009.xlsx-Epi_GEMs-V104
Genes (45): CLSTN1, OLFML3, N4BP1, AOPEP, CRTAM, ECM1, AMZ1, NHERF2, IL2RB, GPR146, CSTB, LAMC2, RPL7, ANKH, FSAF1, TNFRSF17, ALKBH6, CHKB, MS4A6A, ATF7IP, CLU, CDH6, MAP1B, TNFRSF18, CAPG, TPD52, PLAT, NUP214, KCNK6, H1-0, TMPRSS11A, KRT16, KLK5, NUPR1, CCNA2, IVL, RGS1, ANXA3, IL18RAP, ZNF276, ARL8B, DTHD1, TMEM170B, MARCO, DUSP14

Column: pcbi.1010761.s009.xlsx-Epi_GEMs-V105
Genes (43): GRN, TRAF1, ACP5, SPRR2D, CEBPD, OVOL1, ARIH2, SMIM5, ACER3, STXBP2, AMY2B, SHISAL2A, MZB1, LGALS3, CXCR3, SORT1, UPP1, CNFN, CYGB, MDK, PYHIN1, FBXO32, MARCKSL1, S100A16, EPB41, NXPH4, RPL23A, CERT1, KLF10, BLVRB, CTCF, NABP1, LYPD3, TFF3, CSRP2, TNFAIP2, MDM2, IFIT1, FBXL20, FSCN1, TSPAN5, ITGA1, MED23

Column: pcbi.1010761.s009.xlsx-Epi_GEMs-V106
Genes (40): USP38, BRF1, TGM1, ID3, PLAU, MMP1, WIPF3, KLF5, NFKBIA, HSPB1, FAM13C, UVSSA, ARK2C, EGFL6, ATP11B, FTL, CLDN3, CXCL16, KCNE4, BLK, UBE2S, SCPEP1, PTGES, ANKRD55, BMF, MYO7A, LSR, METTL22, ECM2, RTN1, CREM, NT5C3A, CRTAM, COL18A1, ACSS1, HSPA1B, LGALS3BP, SOCS1, C6orf132, MMP7

Column: pcbi.1010761.s009.xlsx-Epi_GEMs-V107
Genes (44): NRP2, SAMD9, PRKCH, HSPA1A, CCND2, SPINT2, BNIP3, SPRR2E, CCPG1, TYMP, SLK, CXCL14, TCEAL9, MUC1, SPRR2A, LGALS2, TXN, ECM1, UTS2, FSAF1, CEBPB, IL1RN, JAKMIP1, EGFL7, SLCO2B1, ADARB1, TRAT1, CEP350, FHL1, GALNT11, CEP250, TYROBP, SGIP1, NBL1, DMKN, CKAP2, SERTAD2, KRT17, FOS, LYG2, IGFBP5, TNFRSF13C, GAS6, PLOD2

Column: pcbi.1010761.s009.xlsx-Epi_GEMs-V108
Genes (47): FGF4, ECM1, TUBB6, HES1, HSPH1, DEFB1, CRTAM, ZBTB34, FABP5, HMGB2, KRI1, CST3, NUP98, ECE1, PI3, HAS1, KRT17, TAGAP, SMG7, UBE2W, SDC1, MAL2, ICA1, FSCN1, KRT16, CDKN2A, SYNGR1, PLXDC2, CAVIN1, PHLDA2, KLHL24, PLAU, ITM2A, GPR15LG, SFRP1, VSTM1, ORMDL3, MARCKSL1, MT1M, SAP30, CD24, H2AZ1, RGS5, ZNF778, SCEL, NCR3, ACTL8

Column: pcbi.1010761.s009.xlsx-Epi_GEMs-V109
Genes (45): SPP1, ZNF287, PDLIM1, EHF, CD96, PTGR3, MTRFR, NMB, BROX, KIAA0930, BNIP3, MX1, SAMD4B, PRKCQ, CXCL10, ZNF571, C11orf96, FAM177B, TGFA, SPINT1, TNFRSF13C, CITED2, YBX3, SERPINB3, FTH1, SOCS3, CEBPD, BNIP3L, CLNK, PWWP2A, SCT, BST1, ADGRG1, SIGLEC10, ANXA3, PALMD, KRT5, LRFN1, PLIN2, SLA, KRT17, CCR10, ZNF37A, OLFM2, RAB11FIP1

Column: pcbi.1010761.s009.xlsx-Epi_GEMs-V110
Genes (42): RAI14, AOPEP, MCRIP2, HSPA2, RAB13, ARL4A, FXYD3, MCM5, PRDX1, TNFSF10, IDO1, CHD3, JAG2, MBD3, H4C8, RGS9, SPINT2, CADM1, EDN1, DIO2, HMGB2, PLK2, TSPYL2, KIR2DL3, ITFG1, IFI44, GPC3, IL12RB2, MAP1A, PLCB2, FBLN5, RAB3D, CLEC7A, KRT18, NAMPT, RTP4, DSC3, MAL2, CD9, TBC1D2B, CTTN, PARP8

Column: pcbi.1010761.s009.xlsx-Epi_GEMs-V111
Genes (43): NT5C2, ZC3H12D, CC2D1A, MYLIP, TMTC1, ZAP70, DCN, TSPAN1, APMAP, S100P, G0S2, MYO6, FGFBP1, PERP, FGFBP3, EBF1, H1-2, CA2, PITX1, EGLN3, CALML5, NHERF2, SCEL, DCLRE1C, DNAAF9, DAPL1, DRAXIN, FLOT2, MARCKSL1, TIA1, ZNF665, MSI2, ITPRID2, KPNA2, TUBB2A, HDIP1, CCNB1, FASLG, TSPAN5, IFI30, ITGB4, PAPPA, CLEC4A

Column: pcbi.1010761.s009.xlsx-Epi_GEMs-V112
Genes (46): IRF2BP2, SQLE, IFIT1, MOSPD2, FMOD, ATG9B, GPX1, ADAM12, LILRB1, BCL11A, WFDC2, IL33R, OAS3, GPR82, LAMB3, TUBA1C, TRIB3, NECTIN2, TGM1, GALNT11, ABCB1, PLK1, MMP12, TXNIP, ALDH1A1, TNFSF14, CHST2, RNF135, TSLIG3B, SHTN1, ISG20, ITGAX, CD6, SYNE2, RPS3A, FSCN1, S100P, DUSP4, MTSS1, THBD, CLDN1, NAGA, TMEM140, GZMK, ARHGEF15, KRT18

Column: pcbi.1010761.s009.xlsx-Epi_GEMs-V113
Genes (39): BNIP3, SDCBP2, SLCO3A1, FN1, AOPEP, WDR82, VSIG1, TPM1, TWIST2, CITED2, TAPBPL, TACSTD2, IFITM3, ZFYVE28, CTSD, NUSAP1, FEM1B, TNNT1, ACTC1, NCR1, IFI27, NUP214, PPIF, ATP1B1, USP47, DUSP1, NAMPT, XPO4, KCNE4, MYO6, CTSV, PTAFR, TCF4, DUSP16, KLK5, RGS2, TACC3, PPM1K, MT1X

Column: pcbi.1010761.s009.xlsx-Epi_GEMs-V114
Genes (47): WFDC2, AHI1, CCL18, STMN1, SMARCA2, RNF141, SLITRK4, LGALS3BP, GSTP1, CXCL3, RPL23A, SGSM3, MGST2, PRKCQ, FKBP4, FXYD3, CCDC82, CD24, NFKBIA, HSPB1, CD9, ZBTB25, AKR1C2, CAPG, MRPL10, CLSTN1, GLT1D1, KLRC2, EGR1, GEM, PHLDA1, C1QB, FGD3, ZBTB34, CD36, SERPING1, TASOR2, TMEM88, TXN, WDR54, CD7, ARL4A, CTLA4, LIPH, CD101, INPPL1, RGS13

Column: pcbi.1010761.s009.xlsx-Epi_GEMs-V115
Genes (42): SELENOP, VIPR2, RASSF7, BIRC3, C19orf33, UACA, ODAPH, FAR2, EOMES, RAMP1, ERO1A, PDGFRA, CD1D, RIC3, BATF, DNAJB1, N4BP1, GAS6, HACD1, C1QA, FEZ1, MAP1B, RRM2, DHX30, RHOB, MRPL1, UNC13D, RSAD2, ATF3, OASL, CALML3, PCYT1A, IL23A, AKAP8, KLRC1, TMPRSS11D, RAD1, PITX1, MT1E, SFN, SARDH, PPP1R14B

Column: pcbi.1010761.s009.xlsx-Epi_GEMs-V116
Genes (45): SRGN, PPIC, TIMP1, BEX3, SOBP, TOX, UBXN11, PAPPA, PFN2, C1QC, RNF43, LYZ, CFH, RCAN1, KRT17, C1S, CALML3, SVIL, IFI27, GSN, CD27, RPS6KA4, LAYN, SORD, PRR5L, MT1H, HIGD1B, CLDN10, S1PR5, RBM47, PALMD, H2AC8, CLEC4D, KRT6A, SNAPC1, TGFBR3, KRT8, AOPEP, GSTP1, MAVS, ANXA1, AQP3, TMEM88, GPX3, SGK1

Column: pcbi.1010761.s009.xlsx-Epi_GEMs-V117
Genes (43): CSTB, AZI2, PNP, HSPA6, MUC16, C11orf21, APBA2, KLF16, S100A14, IRAK3, ASXL2, SPP1, CXCL2, LMNB1, RASD1, GSTP1, S100A8, RPL3, DSG3, VMO1, CDKN1A, CSTA, DNAJB1, TOGARAM2, PPP1R14B, CCDC152, KRT18, ZBED2, TMEM100, ATP1B1, DZIP3, PRRX1, SLC11A1, KRT5, KLK5, SERPINB4, STAT4, IGFL2, ZNF441, EMP2, RGS13, SLC14A1, SDC4

Column: pcbi.1010761.s009.xlsx-Epi_GEMs-V118
Genes (44): AGR3, SQLE, APOL1, CSRP2, SUN1, JUP, CPVL, TOPORS, ARRDC3, LGALS7B, NCOA7, NRG1, KLHDC7B, ZNF785, CXXC5, F3, ASB2, RGL4, PLBD1, H2BC21, GCNT1, WWTR1, RPL23A, TAGLN, AURKB, HAS1, MRGPRF, ENTPD1, CYP27A1, TMEM116, SAA1, TBC1D4, RBP1, AGAP2, DSP, ETS2, PRSS23, C19orf33, OMD, KLHL24, C19orf38, CAVIN1, MT1X, PRXL2A

Column: pcbi.1010761.s009.xlsx-Epi_GEMs-V119
Genes (46): HAL, MSLN, EHF, GBP3, LGALS7B, IL36G, LY6K, RTKN2, DEFB4A, FAM13B, KLF9, ACOT7, TTYH3, TMPRSS11B, MFAP4, PPIAL4G, SDC1, RNF168, IFIT1, SNAI3, RNASE6, KRT1, AKNA, HAS2, TRIM33, SERPINE2, PIGR, MRPL1, ZEB1, TUBA1C, BEX3, SOD2, MAGEH1, ITGA9, PSCA, TRAF5, NCR1, PHLDA1, CENPV, ANXA1, THY1, PMAIP1, CENPM, KRT6A, TXNRD1, CCDC186

Column: pcbi.1010761.s009.xlsx-Epi_GEMs-V120
Genes (46): TNFRSF12A, CEACAM4, TMEM33, PROK2, LPL, FST, CX3CR1, PTPN22, CFH, CD200R1, RAB8B, TFDP2, PTPN12, PTGES, KLRK1, GSTP1, HNRNPUL2, SH2D1A, APOL1, IL1R1, CEP250, COL5A2, NPIPB15, SOX2, EGR1, IFI44, TGFBI, BCL2L11, SLC5A3, S100Z, RHOV, GPALPP1, RESF1, S100A14, RGS2, RGS5, LHFPL6, STS, GADD45B, PPP1R14B, PRR7, INHBA, TUBA1B, ISG15, MRPL10, SLC25A36

Column: pcbi.1010761.s009.xlsx-Epi_GEMs-V121
Genes (47): PPIF, KAT2B, DEFB4A, FGF7, ITGB4, PIGR, ALOX5AP, LPAR6, TFDP2, TMEM100, C3, GZMK, SBK1, SPOCK2, LIPH, ASCL2, ATP1B3, RAB21, ZBP1, S100A2, RCOR1, HSPA2, PRKCA, NFKBIA, MAPKAPK2, GM2A, CHIC1, PALMD, CACUL1, CYP1B1, RGS9, EPS8L1, JOSD1, MTMR11, SOD2, CD38, S100A14, C11orf96, HDDC3, CCDC88A, SLC6A14, SMIM22, CXCL3, DYNLL2, FKBP4, CKAP4, TIFA

Column: pcbi.1010761.s009.xlsx-Epi_GEMs-V122
Genes (42): ASB2, IL17RB, PATL2, GLUL, MLH3, PRSS23, PRKX, PDGFRB, ATP1B1, MUC1, MAL2, CDKN2A, POLR2M, CAV2, CD177, SERPINB5, MRI1, SRRT, NPPC, VAV3, MAGEH1, TNFAIP2, LST1, SMIM14, ADIRF, DUSP18, CA2, ATP13A3, COL18A1, COL8A1, HES4, GREM1, CTSL, DUSP1, TYMS, VCAN, SCG5, TENT4A, CFD, COX4I2, PAK1, ALDH1A3

Column: pcbi.1010761.s009.xlsx-Epi_GEMs-V123
Genes (48): STC2, KLK6, FBLN5, MCEMP1, HCAR2, COL11A1, PAQR6, SCPEP1, PCED1B, C12orf75, SLC7A5, JUP, MFAP4, GASK1B, VIM, PCNA, COL6A2, MAP1B, ECHDC2, MYLIP, SIGLEC1, ACOT4, H1-0, IL2, TYROBP, SCEL, SHROOM4, ACSL6, KRI1, DHRS3, SH2D1B, TTC21A, IL33, AOPEP, CYB5R1, ITGA6, TMPRSS2, TNFAIP2, PPP6R1, TMEM71, TNNT1, RBM26, RPS29, LRIF1, MARCKS, PMEPA1, CLDN4, FAM53B

Column: pcbi.1010761.s009.xlsx-Epi_GEMs-V124
Genes (47): TGM2, SLC2A11, UBE2W, AMTN, SFRP1, SPINT1, FCN1, DSE, TDRD9, SERPINB2, ADIRF, SRD5A3, SLAMF9, DHRS3, TIPARP, DMKN, ARL4A, C1S, GCLC, ATAD2, PLEKHF2, LCE3D, YBX3, UGCG, PCNA, APOD, PRDX1, CNFN, DAPK2, ALOX5, CCL2, LGALS3, NECTIN2, TCF7, LGALS3BP, URI1, S100A11, JUN, PCYT1A, CEP295, DAAM1, YY1AP1, ERO1B, LRRC7, C6orf132, LRRN3, ANKRD49

Column: pcbi.1010761.s009.xlsx-Epi_GEMs-V125
Genes (48): PRRC2B, ARRB1, CXCL5, DSC3, CFD, CD1A, KRT5, H2AC25, CEACAM1, COXFA4L2, CCND2, NPIPB4, SPRR2B, DXO, SLC8A1, CLN3, NCBP3, BIRC3, EPCIP, C19orf33, CRABP1, APOL3, CCN5, CXCL1, LRRC2, CD59, SDR16C5, CKB, H2AC6, FBLN1, ASPM, BCL2L1, MX1, MRGPRF, SRD5A3, LYN, RESF1, GRAP, PRXL2A, CCNB1, LSR, FXYD3, BCAS1, APOBEC3G, CRCT1, GJB6, ZNF487, PF4

Column: pcbi.1010761.s009.xlsx-Epi_GEMs-V126
Genes (46): C15orf40, MX1, ZCCHC18, KRT16, ACP5, PMEPA1, HSPA1B, DPT, PPM1A, NFATC2IP, TC2N, LGMN, HTRA3, STK24, CFB, DPF3, PPP2R5E, ANXA1, IER2, NAP1L2, FMOD, JAKMIP2, IGFBP2, SQLE, TCIM, VIPR2, COX4I2, RPS3, PPIF, NFKBIA, JDP2, TMIGD2, APBB1, SNAI2, TNFAIP3, EPHX2, UCN, ANTXR2, CST3, TNFRSF12A, KDM1B, LAMB3, DUSP10, RAB31, LMNA, RPS3A

Column: pcbi.1010761.s009.xlsx-Epi_GEMs-V127
Genes (46): S100A6, SNAPC1, GLUL, KRT6B, PLTP, ABCD1, TFPI, FCGR1A, IL21R, SPON2, CKM, CLDN5, SLCO2B1, IGF2R, CCL20, PSAP, PRDX1, CTSD, CALD1, PTPN12, ZNF117, NBL1, SLC25A37, KYNU, WNT5A, HSPA1A, YBX3, CDC42EP4, ARL8B, MORN3, GJB2, MIGA2, RND3, GDF10, PRF1, KDM3B, ACP3, CD19, BEX3, TDO2, KLF5, MCRIP2, SAMD9, ACTA1, RDH11, FGD3

Column: pcbi.1010761.s009.xlsx-Epi_GEMs-V128
Genes (47): RPS27, DIRAS3, TOGARAM2, CCNB2, SPNS2, PLPP5, BLVRB, TOP2A, MME, HELZ, SPRR2D, MYO1F, RAB11FIP1, SCGB1A1, CLSTN1, GTF2IRD2B, RASSF4, CXCL1, PBRM1, COXFA4L3, CD300LB, PTN, TMEM140, IFITM3, GEM, PPIC, PDGFD, LGALS3, ZNF12, TMOD2, ITGAE, DDIT3, FSD1, CRKL, KRT13, S100A14, CENPW, SLCO4A1, PIM2, SLFN13, ZC3H12A, ZNF80, CPA5, CALML3, COL5A1, SLCO3A1, ATXN2L

Column: pcbi.1010761.s009.xlsx-Epi_GEMs-V129
Genes (45): PTMA, ZKSCAN1, LMO7, SGMS1, HINFP, HAS2, PLAU, APOE, PLEKHF2, OLIG1, CXCL8, CXCL6, DMKN, CSTB, WNT5A, MYH11, CSTA, RND3, AKNA, CDKN2C, ZC3H12A, PCLAF, GJB6, CXCL9, LGALS1, SORT1, LAMC1, C18orf32, SMCHD1, CUL4A, STEAP2, SH3YL1, SOX2, AQP3, BNIP3L, MYL1, SMURF2, PYHIN1, TMSB15B, HSP90AA1, CCDC91, IGFL2, HSPB8, OAS1, ATF3

Column: pcbi.1010761.s009.xlsx-Epi_GEMs-V130
Genes (44): CCL4L2, RPS3A, ESF1, NXF1, C1R, CLDN7, GPBAR1, SDC4, IFI44L, DTHD1, ADAM17, TADA2B, ZDHHC1, LY9, SRGAP2, RCHY1, LMO7, PLBD1, UPK1B, CHIC1, HSP90AA1, SPINT1, PCED1B, DENND10, ASPM, SPRR2D, XPO7, PURB, FST, TMEM45A, STAB1, COL1A2, TINAGL1, CYGB, LTB4R, WIPF3, PTHLH, C19orf33, MUC1, TPD52, SNAI2, HTRA1, BLK, SELL

Column: pcbi.1010761.s009.xlsx-Epi_GEMs-V131
Genes (47): EOMES, BASP1, CTSC, KRT16, MAST4, APOE, CTSV, BRD3, CCR5, IRF2BPL, SPINT1, AGO2, COLGALT2, HSPB1, IL26, RIC1, EGFL6, SOD3, IGFBP3, SERPINE1, PHLDA2, ATF3, EPCAM, ZNF770, FRMD4B, HOPX, CD38, UAP1, TREM2, MILR1, SERINC2, FST, MARCKSL1, COL1A2, IER2, CD81, BPGM, DCLRE1C, CXCL6, TFRC, IFI27, NAMPT, APOBEC3G, EPB41L3, FGD3, GAPDH, TC2N

Column: pcbi.1010761.s009.xlsx-Epi_GEMs-V132
Genes (43): PTMA, C5AR1, RCAN2, BAG3, FOSL2, NDE1, ITGB8, PPP2R5A, S100A16, IRF2BP2, LYG2, RPL3, PFN2, IL24, SBSN, MT2A, CCL4, ADGRG3, SERINC2, FRZB, DSP, MYBL1, EGR1, CCNL2, APMAP, LTB4R, ELAPOR1, BDKRB2, TYMP, STAT4, PITX1, SH3YL1, ITGA5, FGL2, MARCKS, OMD, CFH, NTHL1, ELP2, TSPAN1, AURKB, LY6K, NDST2

Column: pcbi.1010761.s009.xlsx-Epi_GEMs-V133
Genes (47): TXNIP, CCDC91, OAS1, NDRG1, DTHD1, SELENOM, CA2, KLK6, KBTBD7, CSF1, SPI1, MAFB, MAL, MALL, AREG, TCAP, UPP1, TIGIT, KIAA1143, DSC3, FBLN2, MPZL2, CTSD, GPR162, CEP78, IL1R1, ACKR4, ATXN7, PI3, IGFBP2, PDZK1IP1, GTF3C1, ISG15, IL36G, TNFRSF25, S100A14, DGAT2, MARCKSL1, DAPL1, CHD3, TPM2, ELN, FKBP4, KIF1B, ANXA3, VWA1, PRKCB

Column: pcbi.1010761.s009.xlsx-Epi_GEMs-V134
Genes (48): DYNC2I1, RPS6KA5, ARK2C, FXYD6, BATF, BPGM, RETN, SLC40A1, DZIP3, LAMA3, LGALS3, VNN2, CD74, S100A2, MARCKSL1, SDR16C5, PROK2, ADGRE2, GALNT1, ID1, SLC24A1, ZBED2, WFDC2, ABLIM1, RHOV, FMO5, ZC3H12D, CD9, SERPINH1, KANSL2, ZNF683, ZNF570, SPINK5, CUL4A, TUBB2A, IFI27, CD2, SPTBN1, EPAS1, KRT15, PYGL, B4GALT1, ZFR, FGR, POU3F1, TNFAIP3, ZC3H6, NGDN

Column: pcbi.1010761.s009.xlsx-Epi_GEMs-V135
Genes (44): ZNF451, AQP3, CENPW, PLB1, SLC18A2, ST8SIA4, MX1, PRDX1, CXCL11, B3GNT7, LYG2, IKBKE, CSTB, S100A16, MMP13, COL12A1, PPP1R3F, MAP1LC3A, RELT, TIMP1, ACTA1, PRR4, KRT17, GCLM, RGS9, MS4A1, METTL4, TMEM45A, TMEM62, PRDM1, KAT8, PTTG1, FOXP3, CMTM8, TLE1, YBEY, TMEM107, SPINT2, EHF, LILRA5, PI3, CKAP4, HS3ST1, ANKRD22

Column: pcbi.1010761.s009.xlsx-Epi_GEMs-V136
Genes (46): SCGB1A1, FGF7, LGALS7B, RAB39B, ZNF397, XBP1, CR2, LAMP5, PPFIA1, SDC4, CLCA2, CRYAB, WDR5B, CD163, GNS, ADRB2, XAB2, FKBP4, FTH1, ANKS1B, RPGR, RPS29, IRF2BP2, LYAR, PARD6B, NPC2, NEXN, SELENOO, DAPL1, SORBS2, CAV1, H2BC21, HSF4, ZKSCAN1, BDKRB2, STIM2, PRSS22, PNPLA2, ITGAM, DENND2C, ATP6V1B2, ADAMTS10, SLC2A1, XPO6, RAB21, FSD1

Column: pcbi.1010761.s009.xlsx-Epi_GEMs-V137
Genes (47): NNMT, DHRS9, USP18, KRT19, OTULIN, KRT6A, MAST4, PXN, TPM1, IL32, CMTM2, SNX9, JAM2, TUBB2B, KLF5, NR4A2, CLIC3, COG8, CD1E, HDDC3, ELF3, ASS1, SNAPC1, ANKRD44, MDFIC, CD1A, ARHGAP26, MTMR11, CREB3L2, S100A16, SDC1, SPTBN1, CLSTN1, FAR1, SLC6A16, CEP120, DRAXIN, DCN, ARRDC5, ALDOC, BTG2, FRS3, SPARCL1, ADIRF, CD24, MAP1LC3A, TBC1D4

Column: pcbi.1010761.s009.xlsx-Epi_GEMs-V138
Genes (44): SORL1, SOD2, CXCL6, MYC, FGFBP2, CORO1C, TMEM244, ZCCHC2, ALDOC, TACSTD2, ABHD5, NUPR1, LIPH, CD302, JUP, DIDO1, LMTK3, PTTG1, PILRA, BIRC3, TRIB1, LIM2, SCG5, PIAS2, KRT8, NPC2, PITX1, MTMR10, SIT1, GJB6, RNF168, ACTB, LIMA1, TNIK, KRT17, IGFBP2, MCRIP2, ACTL8, ACLY, CCL20, ACKR3, TYMP, STEAP1, NABP1

Column: pcbi.1010761.s009.xlsx-Epi_GEMs-V139
Genes (40): SDC4, NHERF2, TTC22, CCNG2, IRF7, TOB1, GAPDH, JAG1, IL32, BAG3, MMP2, MESP1, CD244, RGS3, TNFAIP6, TMT1A, PPM1M, ALG13, S100A9, C15orf40, MED13L, SLC39A10, PSCA, PERP, SLFN12L, HERC2, GABARAPL1, RUNX1, ENGASE, RPL23A, GALNT2, SYNPO2, MUC4, MARCO, IL26, C1QTNF3, TMEM120B, MAFB, PTGIR, ARID1A

Column: pcbi.1010761.s009.xlsx-Epi_GEMs-V140
Genes (44): ZEB2, PLPP1, PPP2R5E, MYCL, ISG20, HMG20A, STC2, ARRDC5, ASB2, CAVIN1, DIPK2A, BIRC3, PDCD1, PLPP5, LGALS7, TNC, HIPK2, COL11A1, CXCL14, PYGL, DAPP1, SRGN, PPIC, CD24, CLDN3, URI1, SLC37A3, SYT15, CLDN1, PGD, THEMIS, KLK8, CST3, DYNC1LI2, JAG1, MGLL, S100A2, HOPX, COL8A1, PPP2R5A, FBLN1, SH3YL1, ITPR2, TEPSIN

Column: pcbi.1010761.s009.xlsx-Epi_GEMs-V141
Genes (46): RAB1B, CCND1, IER3, MYL11, MEST, AMTN, OGG1, SERPINB7, ARRDC3, DSG3, CES1, BICDL1, C1orf21, TXN, CTSL, PDS5B, PHLDA2, SAMD9L, SLA2, L3MBTL3, IFNG, CSTA, KLRG1, IL22, CRIP2, THY1, MAFF, ANKRD36C, GLIPR2, CUX1, LETM2, PCSK1N, CAV1, ITFG2, ATP1B1, PDS5A, KLF5, DUSP4, VIM, PDPK1, NRG1, CKAP4, DLG1, BCL11A, LMNA, SPRR2F

Column: pcbi.1010761.s009.xlsx-Epi_GEMs-V142
Genes (39): GATD3, SCO2, ELMO1, LYRM1, SCPEP1, MAGEH1, CEACAM4, CD68, PDLIM5, APOL1, SLA2, GEM, OPRM1, TNFAIP2, ARPIN, TNFRSF18, LTF, CPM, PPIL2, AXL, METTL17, SFN, RGCC, ACTN1, C6orf132, FSTL1, CHML, IFI44, LYPD3, AEBP1, PTGES, SLC16A3, CSAD, BGN, CD9, CNN3, GK, PCSK1N, GOLGB1

Column: pcbi.1010761.s009.xlsx-Epi_GEMs-V143
Genes (45): RAB11FIP1, KIR2DL1, PPM1L, SRPX, WWTR1, GNG2, CHORDC1, ZNF414, GJA1, LGMN, RAB13, KCNMA1, DUSP10, B4GALT5, SSBP3, TPSB2, TMEM154, TNFRSF21, RHOQ, GAPDH, SPRR2F, SLC2A4RG, CD247, A2ML1, SERPINB7, BPGM, AJM1, BBC3, HK3, H2BC5, PYROXD1, NDRG2, NUP153, CORO1C, SAA1, STK38, S100A9, CPE, SPINT2, STIM2, ID3, NUP214, TNFAIP6, KRT4, PHLDA1

Column: pcbi.1010761.s009.xlsx-Epi_GEMs-V144
Genes (45): LRRN3, BEX4, LMNA, PTGDR, MAN2A2, COLEC12, RGS18, OXNAD1, RSAD2, GOLGA8B, CYP27A1, HBEGF, LMOD3, LMO7, PRRT3, ITGB4, DDI2, KLF10, CYB5D1, ARHGEF11, JUP, FNDC1, CSF3, CSTA, SRD5A3, ACSL6, SYNPO, S100A2, PDLIM5, FBRS, CXCL2, ACOT7, HMOX1, COXFA4L2, TPPP3, KRT6B, COL18A1, CD2, SEL1L, NFKBIA, ZBTB11, ATP1A3, HDIP1, VEZF1, GNA15

Column: pcbi.1010761.s009.xlsx-Epi_GEMs-V145
Genes (48): ATE1, CTSB, CDKN2A, RESF1, CTSK, TUBA1B, RPS27, CSF3, SPRR2E, SETD2, TDO2, TUBB2A, SP140L, BHLHE40, SPINT1, H1-2, FAP, MAST4, CAV1, ANKRD36C, FABP4, PCNA, MEST, RPS3, CIMIP2B, TNFAIP2, TUBB4B, PBXIP1, SMAD5, ACTC1, NLRP2, KLF5, HCAR3, IL1A, SPHK1, SMIM22, TAL1, LSR, CCL2, EIF5A2, ARSG, NUDT16, BACE2, FPR1, AP1M1, DSP, ZNF785, JUP

Column: pcbi.1010761.s009.xlsx-Epi_GEMs-V146
Genes (46): KRT19, SLC22A15, ADAM12, GBP5, SEMA3C, NAP1L2, GCNT4, GRN, GREM1, CEP128, DPEP2, LAYN, TINAGL1, PMAIP1, DENND4C, F3, RNF168, LAPTM4A, ZNF382, ATP6V1B2, KRT80, MIDN, SPRY1, RND3, C19orf33, HEPHL1, STK11, LYRM7, IL10RA, TRPM7, PTPRS, TNFAIP3, TRMT10C, TNFAIP2, COL18A1, JUNB, FGD4, ALDH5A1, EIF5AL1, CBR4, CLEC2D, HMGB2, HSPB8, FTL, CCND1, TSPYL2

Column: pcbi.1010761.s009.xlsx-Epi_GEMs-V147
Genes (44): SLAMF6, TSPAN13, RPS29, GAS7, TNFRSF18, ABL2, PDLIM5, IL1R2, ITGA10, TIMD4, SPRR2G, RPA1, PITPNM2, SULT1B1, GSTM3, SCX, RSAD2, SERPINB7, LY6D, SAMD9, AOC1, SLCO4A1, ITGB4, S100A2, ABCC1, SORD, SPINT1, CCNG2, GOLM2, IFI30, NDRG2, TYMP, RPL7, ZNF461, FBXO9, WDR11, OVOL1, IFI27, ITPK1, CTSV, CXXC5, MT2A, SLC16A3, USP53

Column: pcbi.1010761.s009.xlsx-Epi_GEMs-V148
Genes (46): PCDH1, SPINT2, SLAMF7, CACUL1, RPS3, BLM, ISG20L2, DAAM1, SLC27A2, CKB, PLPP3, ALOX5AP, DSE, KRT5, DSTYK, ERMN, TUBGCP2, PDLIM5, GPR27, TUBB4B, SERPINB5, JMJD6, PHLDA1, RGS1, LCE3D, POU2AF1, RBP1, REC8, MTSS1, GLUL, LHFPL6, TNFAIP3, CAV2, TCEAL9, ITGA2, WDFY1, HS3ST3B1, FCER2, PRIMPOL, NFE2L3, HEXIM1, MDK, KRT6B, RPL7, MVD, PLCB1

Column: pcbi.1010761.s009.xlsx-Epi_GEMs-V149
Genes (47): AGO3, ADGRF1, IKZF4, S100A7, EHBP1L1, CSRP2, CXCL16, AOPEP, PRSS8, P2RX5, PILRA, SOX2, CD2, LILRB2, CASC3, NMUR1, CCR7, ZNF813, H2AC6, STEAP1, KRT18, SYCE1L, TTLL3, INSL3, PNPLA2, CA9, GAPDH, ASF1A, IFITM3, SERPINB4, ACAD8, RPS29, COG1, SETD5, ESR2, CLDN10, RGS1, EFR3A, LAYN, BOLA2B, HTRA3, ATP1B3, PLXND1, RPS3A, TCEAL9, CD300LF, UBE2S

Column: pcbi.1010761.s009.xlsx-Epi_GEMs-V150
Genes (47): H2AZ1, TCHP, MUC16, METTL15, RPS29, ARID1A, SERPING1, CFP, SPRR2F, OLFML3, ITGA5, SDC4, HS3ST3B1, WHRN, ZNF80, JUN, HNMT, LMO7, MEST, ESR2, KCNMA1, GNG4, CLDN1, CDC42EP4, FAIM2, CNN3, OAS2, SOD2, CCDC141, BACE2, TMPRSS11D, ACTB, DENND2D, NR1D2, PDLIM5, ATP2B1, MS4A4A, PRXL2A, SPHK1, FBXO32, SPTBN1, BRD3, DUSP14, KRT18, LYPD3, SYNE1, SMNDC1

Column: pcbi.1010761.s009.xlsx-Epi_GEMs-V151
Genes (47): HES4, SERINC2, MKI67, DUSP16, S100A13, WBP1, NACC2, KCTD21, PPP2R2B, DZIP3, SLC31A2, HIGD1B, CEBPB, DSG3, BLVRB, CSF1R, BTG2, ITFG2, FKBP11, CSTB, RHCG, GPR18, TNFRSF13B, DUSP23, ADM, GPC3, PDLIM3, TAB3, SAT1, NRAS, SDE2, TPM1, RLN1, DOK3, SAA2, CFH, MCM7, B4GALT5, GPCPD1, EMP1, MTRFR, RPS3, BBC3, CDKN2C, HYPK, MAP4K4, ZFP90

Column: pcbi.1010761.s009.xlsx-Epi_GEMs-V152
Genes (47): GPNMB, ERCC5, SPRR2D, SMAGP, RAB21, RBP1, HERC5, CYYR1, ZBTB39, MCRIP2, MUC1, ASAH1, LEF1, TRMT6, MS4A2, NABP1, ERRFI1, NOMO3, TRIB1, CSTB, RPA1, PDLIM1, C15orf40, ZG16B, H2AZ1, SOX4, NCF2, TSC22D2, DSP, STATH, C11orf21, AP1S2, PDE3B, LAPTM4A, CXCL13, IL10RA, HBA1, DPF3, IL11, DENND6B, CTSC, UGDH, SLF2, NCDN, ZNF287, TPM2, IGFBP7

Column: pcbi.1010761.s009.xlsx-Epi_GEMs-V153
Genes (46): CXCL17, HSPB1, NEU1, GADD45B, FBLN1, MCM3, TNNT1, PLB1, TOX, CHST13, LYNX1, CXCL14, ERN1, C12orf75, IER3, IER5, OAS1, UBR4, TPPP3, ATM, YBEY, UPK1B, SPRR3, HSPB8, SSTR3, CCND2, SLC31A2, SULT1A3, DENND1C, EMP2, SLC26A11, ZKSCAN1, UGCG, BTG1, NPC2, MYEF2, EHF, LMBRD2, NCF1, VNN2, ADGRG3, KLRF1, PHACTR4, ASPN, HUS1B, ATP6V1B2

Column: pcbi.1010761.s009.xlsx-Epi_GEMs-V154
Genes (45): H2AZ1, MAFF, RINL, SLC22A15, COL7A1, TOM1, ZFYVE28, ADAM28, CDH6, GJB2, PLXNB2, CD33, TUBA1B, CDC42EP4, USP38, PTGIS, TUT1, LRRC2, RPL23A, PLAT, PRXL2A, TCF20, POLR1F, PARP10, PDK4, CPE, KLRK1, GFI1, P4HA2, CD68, CDKN2D, MX1, MT2A, MACC1, BCL2L11, PHC3, HCAR2, GCLC, ID2, SPAST, ITGAE, ITGA2, LYPD3, ADA, CLDN3

Column: pcbi.1010761.s009.xlsx-Epi_GEMs-V155
Genes (45): DRAXIN, C1R, CES2, GNA15, CENPM, NT5C3A, TRIB1, POLR1F, FRMD8, IL36G, DAPK1, SHD, TSPAN1, APOC1, KIAA0825, GRN, TUBB4B, HOPX, MGST2, MGST1, GPR160, ZNF382, NEK7, INHBA, FAS, SLC37A3, MT1X, LGALS3BP, PNMA5, DNAH1, ALDH3A1, VPS37B, GPR55, SNCA, STC2, GPR15LG, RLN2, LGALS1, ATF3, SLC5A3, C1orf54, MICAL3, GPALPP1, RNF122, CDKN1A

Column: pcbi.1010761.s009.xlsx-Epi_GEMs-V156
Genes (45): NBL1, IER2, CBR4, NUP210, LAMA4, HSP90AA1, DAPP1, CDC20, ABHD3, UBE2W, ACTL8, IFITM3, ATP1B1, SLC1A7, JUN, PLOD2, ABHD5, IVNS1ABP, DIO2, CDH13, PRSS8, STAT2, GNA13, AZGP1, CA2, VPS33B, BAZ2B, CLDN3, INAFM2, CXCL1, ACTA2, TLR2, CCND2, IFITM1, LETMD1, C1orf21, ZGLP1, RIPK2, MS4A7, S100B, ATP8A1, SOWAHD, H1-2, CD69, DSC3

Column: pcbi.1010761.s009.xlsx-Epi_GEMs-V157
Genes (45): MIIP, C1R, EPHB6, DSC3, LTBP4, S100A8, ASPSCR1, CHI3L2, LY6K, SIMC1, OPRM1, ANXA3, DCP1B, MID1IP1, SMIM22, LTA, ATP1B3, ZBTB16, FGF4, RDH11, OAS3, IER3, ZNF410, PLCG2, TUBA1C, CCL3L3, TLR5, ANGPTL4, OGFRL1, GJA4, SCPEP1, RTP4, RBM10, PLAUR, SORD, GJB2, UCHL1, PPTC7, NPLOC4, ADM, S100A13, ASCL2, TC2N, IL6ST, RNF122

Column: pcbi.1010761.s009.xlsx-Epi_GEMs-V158
Genes (45): SYNGR1, DUSP23, XBP1, RIPK3, DNAJA4, SLCO3A1, LCE3D, UGDH, TNFRSF21, DSC2, IKZF3, SLC9A8, ISG20, SDR42E2, ACP5, PRKCA, C3, CALHM6, FAM219B, SCG5, PHLDA2, CARMIL2, KHDC4, PLAUR, NAMPT, CREB5, RIN2, COL5A3, CXCR3, ZNF41, DTHD1, SPARCL1, TOR1AIP2, SOCS1, FCRL1, PPIF, MEST, IL23A, IGFBP3, ZNF559, GADD45A, CCR2, MEGF9, SELENOM, STK24

Column: pcbi.1010761.s009.xlsx-Epi_GEMs-V159
Genes (45): CCDC57, PTCRA, CLEC4D, FCRL6, PLEKHA1, LRRC25, ASPN, PDP1, MARCKSL1, CDK5RAP1, KDM7A, PTPN12, INSR, FTL, KLRK1, MMP10, JAKMIP1, ITGAE, MDK, IFI27, PMP22, NCF4, DUOX1, MIDN, ANXA1, PRAM1, CCL18, WDR26, OLFM2, OCLN, BCAT1, POLG2, TUBB, CYB561D1, PLTP, SCML4, COA6, RAD9A, CFAP20, AXL, TLE4, ELAPOR1, S100A13, C16orf54, ITGA1

Column: pcbi.1010761.s009.xlsx-Epi_GEMs-V160
Genes (43): IVL, GJB2, SPARC, FOSL2, CD200R1, LY6K, RPL7, MARCKSL1, IER3, ECE1, C12orf75, ABCB1, S100A8, IFITM3, IL18RAP, SOX4, IL33R, SIK3, CST6, PTPN9, IGFBP2, CKM, KIDINS220, TAB3, RAB9A, KDM3B, CBX4, SCAF4, DEFB1, ALDH1A3, PLCL2, EIF5A2, ANK3, ADA2, BROX, NR1D2, GPA33, GRHL1, CMC1, KRT18, B3GNT5, GREM1, CXCL3

Column: pcbi.1010761.s009.xlsx-Epi_GEMs-V161
Genes (39): CD14, C1QB, MICAL3, PPTC7, CSRP2, ACTL8, IFI6, ADM, MAL2, SEZ6, TMPRSS11A, C1orf21, PCED1B, HSP90AA1, BCL11A, CTSD, PREX1, HSPB1, SPRR2A, CNN3, HEY1, RAB39B, BCAT1, HELLS, DST, TRIM14, RAB3GAP1, RAB5B, ELF3, CHN1, CKS2, AP2B1, RND1, BATF, GNPAT, HEPHL1, CD59, FBXO32, SAT1

Column: pcbi.1010761.s009.xlsx-Epi_GEMs-V162
Genes (41): ZNF773, TXNIP, IL32, ASXL1, HHEX, PARD6B, LGALS3, SZT2, KLF10, YTHDF1, CEBPB, ASPM, CRCT1, PDPN, PTPRE, CDCA7, ANKRD35, GGT1, MMP14, NTHL1, GOLGA8Q, EFNA1, ASB2, ITFG2, TSHZ2, PDP1, TUBB6, MAFB, FGFBP2, RPS27, PRSS23, TFEC, TMEM158, NIBAN2, RPS3, PLPP1, PDCD1, MBOAT7, FBXO32, GLUL, ALDH2

Column: pcbi.1010761.s009.xlsx-Epi_GEMs-V163
Genes (45): NLRP12, LAPTM4A, ISG15, ACRBP, ARHGAP24, PXN, HAS2, CSAD, ST8SIA1, CLCA4, STAC3, AHNAK2, NUP50, TKTL1, WFDC2, TM7SF2, FOXP3, IL32, KRT1, OGFRL1, EFNA5, MSRB1, ANKRD13A, ADAM12, APOD, CXCL6, EPCAM, CAMK4, GNB4, PGAP1, CPE, TENT5C, SPTLC2, RHOB, SLC25A36, BMPR2, TSHZ2, MAP1LC3A, P2RY10, RPL23A, BASP1, IFI44, TNFRSF21, NCOA7, TLE4
